Gene lists read by software from the paper's tables and supplementary files (Rummagene). Names were converted to human gene symbols, whatever the organism studied; row order is not kept.

Genes (14): AHRR ALPI F2RL3 HOXA2 HOXA6 HOXA9 HOXC11 HOXC4 ITPK1 PLAT PXDN RUBCN TBC1D16 ZMIZ1
Column: 13148_2022_Article_1311.nxml--Nearest_Gene
Caption: HT were not significantly correlated with differences in methylation levels at either CpG (Fig. **4**)  Methylation levels in leukocytes of ELITE participants at CpGs previously associated with atherosclerosisPXDNLINC00299ALPIRUBCNAHRRHOXA2HOXA6HOXA9HOXA11ASPLATZMIZ1OR7E2PMIR3649HOXC11HOXC4ITPK1TBC1D16F2RL3

Paper: PMC9295504
